Gene lists read by software from the paper's tables and supplementary files (Rummagene). Names were converted to human gene symbols, whatever the organism studied; row order is not kept.

Genes (6): ACKR2, CENPX, DIO2, DIO3, MAB21L3, UBA7
Column: peerj-05-3043-s005.csv--site
Caption: (Wickham, 2009). All relevant data, analysis, and code are provided in the supplemental material (**Data S1**)  Dataset  Click here for additional data file

Paper: PMC5326545
